Gene lists read by software from the paper's tables and supplementary files (Rummagene). Names were converted to human gene symbols, whatever the organism studied; row order is not kept.

Genes (90): UPK3B TNNT1 CD300LD DEFB104A SLC12A3 PCSK6 TARS3 PRR23D1 SYCE1 SPAG11B PRODH WFDC3 ERBB4 OR4K1 DEFB104B GRM8 CDH13 DEFB105B ANXA8L1 DEFB106A CYP2D6 DGCR6 SLC2A3 OR4C46 KIF25 LITAF DEFB4B DEFB4A CD300C PRR23D2 CD300LB PRAMEF7 KIF19 RSRP1 THSD7B GPR142 OR4M1 SULT2B1 OR4M2 TAS2R39 OR4N2 OR4N4 DEFB103B CTNNA3 AGBL4 FCGR2B DNAI2 LMNA OR4K5 OR11H12 CD300A OR4K2 RAB37 RHD RPL38 KCNH2 PIP ZNF804B MYBPC3 DEFB107B OR4A5 CYP2A7 STEAP2 PRF1 DEFB103A COL6A5 MADD OR4Q3 SPAG11A SLFN11 DEFB106B CNTNAP2 SPINT4 PREX1 BTBD17 GPRC5C SLFN12 DIP2C DEFB105A SYT15 COX19 GPRIN2 SPRN SNX29 STEAP1 KANSL1 SLFN13 FRMD1 SLC2A14 TTYH2
Column: pone.0355557.s010.xlsx-S5_Table-Feature_Gene

Genes (93): OR4K5 SPRN PRAMEF7 DEFB105B TAS2R43 TAS2R14 IMMP2L CRHR1 CTNNA3 CDK11A PSD3 SGCZ RNASE3 C8orf33 PRR23D1 B4GALNT4 BIRC6 ATP2C2 HBE1 ANXA8L1 KIR2DL1 KANSL1 LTBP1 YWHAE DEFB107A CFHR2 AHR DEFB4A FAM20C KIR3DL1 FRMD1 CYP2A6 OR4N4 UPK3B PTPRT OR4M1 CCT8L2 KIR2DL3 OR4K2 PRR4 SHANK3 LRRC37A C12orf43 GBA1 POTEB DOCK8 GPRIN2 ATAD3B FAM163B POMZP3 DEFB103A PRR23D2 OR4M2 ANTXRL PSG11 ZNF141 KIR2DL4 FCGR2B ATAD3C SMYD3 OR51Q1 FANCA CYP2A7 DEFB106B FCGR3A SYT15 POTEB2 HLA-DRB1 CADM2 CYP2C19 DEFB107B PLCB1 QTGAL NPHP1 RHD RSRP1 LAMP3 PSG6 MICA CCDC141 ZNF716 MALL PARD3B TRARG1 OR4N2 KIF25 OR4Q3 CFHR1 CYP2E1 MSRA CFHR3 NPY4R MUC22
Column: pone.0355557.s010.xlsx-S6_Table-Feature_Gene

Paper: PMC13524293
